Paper: PMC5310284 (part 1 of 2)
Source: Rummagene, which extracts columns of genes from supplementary tables. Genes are given as human symbols even where the study used another organism, and not in the table's order.

Column: 12864_2016_3253_MOESM5_ESM.xls-supp_file3_DE_miRNA_targetgene-Differently_expressed_target_genes_between_CVA16-infected_and_CVA16-non-infected
Genes (1194): A4GALT AACS AARS2 ABCA2 ABCA7 ABCB6 ABCB8 ABCC6 ABCC8 ABCD4 ABCG4 ABLIM1 ACACB ACAD8 ACAP3 ACE ACER2 ACKR4 ACTN2 ACYP2 ADAMTS13 ADAMTS7 ADARB1 ADCK5 ADGRA2 ADGRV1 ADSS1 AEN AFF1 AFF3 AFG1L AFG2A AGO1 AGO2 AGO3 AGRN AHDC1 AHNAK AHNAK2 AIFM2 AKT2 ALG10 ALMS1 ALS2CL ALX3 AMBRA1 AMER1 AMH AMIGO1 AMIGO3 ANK1 ANKLE1 ANKMY1 ANKRD1 ANKRD16 ANKRD24 ANKRD36C ANKS3 ANTKMT AOC2 APBB3 APPL1 AQP3 AQR ARAP1 ARC ARHGAP26 ARHGAP27 ARHGAP30 ARHGAP33 ARHGAP45 ARHGEF11 ARHGEF17 ARHGEF25 ARHGEF3 ARHGEF9 ARID1A ARID1B ARID3A ARID3B ARL17A ARMC6 ARMH3 ARVCF ASB16 ASCC2 ASH1L ASIC3 ASIC4 ASL ATAD3B ATF7 ATF7IP ATG2A ATN1 ATOSA ATOSB ATP11A ATP2A1 ATP2A3 ATP6V0D2 ATP6V1A ATP8B2 ATP9B ATRN ATXN7L1 BAIAP2L2 BANP BATF2 BBIP1 BBOF1 BCAM BCHE BCL6 BCL9 BCL9L BCORL1 BCR BICRA BIRC6 BLTP1 BLTP2 BOC BORCS5 BORCS6 BRD3 BRD4 BRSK2 BTG2 BTN2A2 BTN3A1 BZW1 C11orf65 C11orf96 C15orf62 C16orf86 C17orf107 C19orf44 C1QTNF12 C1S C2CD3 C3orf18 C6orf89 CA11 CA2 CACNA2D2 CACNB3 CAD CALCB CAMK2B CAMK2G CAMKV CAMSAP3 CAPN10 CARD10 CARD14 CARD19 CARMIL2 CARMIL3 CARS1 CASKIN2 CASP10 CBX7 CC2D1A CCDC121 CCDC134 CCDC180 CCDC57 CCDC69 CCDC74B CCDC8 CCDC80 CCDC88C CCDC93 CCHCR1 CCNJL CCNT1 CD37 CD8A CDA CDAN1 CDC42BPG CDHR5 CDK5RAP2 CECR2 CEL CELSR2 CELSR3 CEP104 CEP164 CEP170B CEP250 CEP72 CFAP210 CFB CGN CHAD CHD2 CHD3 CHD6 CHKB CHRD CHRNA4 CHTF18 CIC CIT CLCF1 CLCN2 CLCN5 CLCN6 CLDN22 CLDN4 CLIP2 CLK2 CLMP CLOCK CLPB CLSTN3 CNNM4 CNOT12 CNOT3 CNTF CNTNAP1 CNTNAP2 CNTNAP3 CNTROB COBL COG4 COL11A2 COL13A1 COL18A1 COL25A1 COL27A1 COL5A1 COL5A2 COL7A1 COX6B1 COXFA4L2 CRACD CRACR2B CRIP2 CSF1 CSNK1D CSNK1G1 CTSK CTU2 CUL9 CXXC4 CXorf38 CYB5R5 CYP1A1 CYP39A1 CYP4V2 D2HGDH DACT3 DBF4B DCST2 DCUN1D3 DDB2 DDR1 DDR2 DDTL DECR2 DEK DENND1C DENND2B DEPDC5 DGKZ DGLUCY DHDH DHX37 DHX8 DIP2A DIP2C DIS3L2 DISP2 DLG4 DNAAF19 DNAAF9 DNAH1 DNAI3 DNAI4 DNAJB2 DNAJC13 DNM2 DNMT3A DOCK4 DOP1B DPF1 DPP7 DPY30 DTX2 DUSP18 DUSP5 DYNC2I1 EDA2R EDRF1 EEPD1 EFNA1 EFNA4 EHD2 EHMT1 EHMT2 EIF4G1 ELOVL7 EMC9 EML3 ENO3 ENTPD5 EPG5 EPHA2 EPHA4 EPHB3 EPS8L1 EPS8L2 ERBB3 ERCC6 ERF ERN1 ESS2 ETV4 ETV5 ETV6 EVC EVI5L EXOSC10 EYA3 EZH2 FADS3 FAM110A FAM185A FAM186B FAM53C FAM86B1 FAM86B2 FARP2 FAT1 FAXDC2 FBN2 FBXL18 FBXL2 FBXO24 FBXO36 FBXO4 FBXO6 FBXW8 FCSK FDXR FGFR3 FGGY FHIP1B FHIP2B FIGN FIRRM FKBP15 FLCN FLNB FMNL1 FNDC8 FOS FOXE1 FOXL1 FRAT1 FRMPD3 FYCO1 FZD1 GABRD GADD45B GAK GAMT GARNL3 GAS7 GATA2 GBF1 GDPD5 GFER GFUS GGT1 GIGYF1 GIGYF2 GIPR GJB2 GJC2 GLIS1 GLS2 GLYCTK GMPPB GNAO1 GNG13 GNG3 GNL3L GOLGA2 GOLGA3 GOLGA6L4 GON4L GOSR2 GP1BA GPATCH1 GPATCH8 GPLD1 GPN2 GPR108 GPR135 GPR27 GPR62 GPR63 GRAMD1B GRIK5 GRK3 GSC GSDMB GSE1 GTF2A2 GVQW3 GXYLT2 H2AC11 H2BC11 H3C14 HAP1 HDAC10 HDAC4 HDAC5 HDAC6 HDAC7 HECTD4 HELB HELQ HELZ2 HEMK1 HERC2 HHEX HID1 HIP1R HIVEP3 HLA-DMB HMG20B HOOK2 HOXA6 HOXB3 HOXD3 HOXD4 HPS4 HROB HS1BP3 HSF4 HSPA8 HSPB8 HSPG2 HTR6 HUWE1 IBA57 ID1 IER2 IER5L IFFO1 IFI6 IFIT3 IFNGR2 IFT122 IFT172 IGFBP7 IL17D IL17RA IL17RB ILKAP INCENP INHBA INKA2 INO80 INPP5J INPP5K INTS11 INTS3 INTU INVS IQSEC2 IRF7 IRF9 IRS1 ITFG2 ITGA2 ITGA3 ITGA7 JADE2 JAK3 JARID2 JMJD7 JMJD7-PLA2G4B JUP KANSL1 KATNAL2 KATNIP KCNC4 KCND1 KCNH3 KCNQ2 KCNQ4 KCTD1 KDM2A KDM6A KDM6B KHK KIAA0513 KIAA1328 KIAA1958 KIF13B KIF17 KIF1B KIF21B KIF24 KIF25 KIF5A KLC4 KLHDC7B KLHL17 KLHL18 KLHL25 KLK4 KMT2A KMT2C KMT2E KMT5C KNDC1 KRABD2 KRTAP5-1 KRTAP5-2 KRTAP5-4 KSR1 L3HYPDH L3MBTL1 LAMA3 LAMA4 LAMA5 LCN15 LDLR LEFTY1 LETM2 LGR5 LGR6 LHX4 LIAT1 LIF LIG1 LINGO3 LLGL2 LMNA LMOD1 LOC124900286 LPXN LRCH1 LRP1 LRRC45 LRRC46 LRRC8E LRRD1 LRSAM1 LRWD1 LSMEM1 LTB LURAP1 LZTS2 MAB21L1 MACF1 MAGED4 MAGED4B MAGI1 MAN1B1 MAN2A2 MAP1A MAP1LC3C MAP3K14 MAP3K4 MAP3K9 MAPK8IP3 MAPKBP1 MAPT MARVELD3 MAST1 MAST2 MAST3 MAST4 MAU2 MAVS MBD6 MCAM MCM5 MCM9 MDC1 MDGA1 MDN1 MECP2 MED12 MED12L MEGF6 MESP2 MGAT5B MGST1 MICAL3 MIGA2 MINDY4 MINK1 MLXIPL MMP11 MMP23B MMP25 MMS19 MOK MORC2 MROH6 MROH8 MSI2 MST1 MSTO1 MSX2 MTF1 MTMR3 MTOR MTX3 MUTYH MVK MXRA8 MYCBP2 MYH14 MYH3 MYO10 MYO18A MYO9B MYT1 NACAD NADSYN1 NAGK NAGS NANOS1 NAP1L1 NAPRT NAV1 NAV2 NBEAL2 NBPF3 NCAPD2 NCAPD3 NCAPH2 NCOA3 NCOR1 NCOR2 NCR3LG1 NEK8 NEU3 NEURL4 NF2 NFASC NFKBID NFKBIZ NFRKB NHLH1 NICN1 NISCH NKD2 NKPD1 NKTR NKX2-2 NKX2-3 NLE1 NLGN3 NME9 NMNAT3 NOL4L NOP9 NOS1AP NOS2 NOSTRIN NOTCH1 NOTUM NPHP4 NPIPA7 NR1D1 NR6A1 NRIP2 NSD3 NSMF NTF4 NUAK2 NUDT16L1 NUDT8 NUMA1 NUP214 NUTM2F NYAP1 OBSCN OGDHL OGFOD2 OR2H2 ORC1 OSBP2 OSBPL5 OVOL2 OXCT2 P2RX1 P2RX2 P2RX4 P2RY1 PADI2 PAN2 PASK PAXIP1 PCDH18 PCDH7 PCDH9 PCNX2 PCNX3 PCSK4 PCSK7 PCYT2 PDE4A PDLIM4 PDLIM7 PDPR PDX1 PER1 PER2 PFKFB4 PGF PGPEP1 PHC3 PHF12 PHF21A PHF8 PHLDA3 PHLDB1 PHRF1 PIBF1 PIDD1 PIEZO1 PIGG PIK3C2B PIK3IP1 PIP4P2 PIP5K1C PKD1 PLA2G6 PLCD1 PLCG2 PLCXD1 PLEC PLEKHA7 PLEKHA8 PLEKHF1 PLEKHG2 PLEKHG3 PLEKHG5 PLEKHM1 PLEKHM3 PLK2 PLK3 PLLP PLPPR2 PLS3 PLXDC2 PLXNA3 PLXNB1 PLXNB2 PLXND1 PML PNMA6A PNPLA3 PODXL POFUT2 POLE POLH POLM POLR1A POMZP3 POTEF POTEJ POU2F1 PPARGC1B PPFIA3 PPIP5K1 PPM1D PPP1R10 PPP1R12B PPP1R13B PPP1R18 PPP1R1A PPP1R37 PPP1R9A PPP6R1 PRDM13 PRDM15 PREX1 PRICKLE3 PRKAB1 PRKCA PRKRIP1 PRODH PRPF3 PRPF40B PRPF8 PRPH PRR11 PRR12 PRR14L PRR15L PRR36 PRX PSPN PTCH1 PTGES PTK2B PTK6 PTPN14 PTPN21 PTPN23 PTX3 R3HDM4 RAB36 RAB39A RAB3B RAB40C RABL6 RAD51D RAD52 RALGPS1 RANBP10 RAP1B RAP1GAP RAPGEF3 RASA3 RASSF1 RBCK1 RBFOX3 RBM33 RBM6 RBP5 RDH13 REEP6 REL RENBP RERE RERG RETSAT REV3L RGL1 RGL4 RGPD5 RGPD8 RGS12 RHBDF1 RHBDF2 RIC1 RIC3 RIGI RIN2 RNASEH1 RNASEL RNF123 RNF150 RNF19B RNF213 RNF32 RNF40 RPL22L1 RPL23A RPL27A RPS6KA6 RPTOR RRBP1 RSPH10B RSPH10B2 RSPH3 RUBCN RUNDC3A SAFB2 SALL4 SART1 SASH1 SAXO5 SBNO2 SCARB2 SCN4B SCUBE1 SDK1 SDK2 SEC16A SECTM1 SEMA3B SEMA3C SEMA3F SEMA7A SETD1A SF3A2 SFPQ SFT2D2 SFXN3 SGSM1 SH2B1 SH2B2 SH2D3C SH3BP5L SH3PXD2B SHISA3 SHISA4 SHROOM3 SIDT2 SIGLEC11 SIK3 SKIL SLA2 SLC12A4 SLC12A7 SLC17A7 SLC19A1 SLC25A45 SLC26A6 SLC27A1 SLC2A11 SLC37A2 SLC38A6 SLC43A2 SLC45A4 SLC46A3 SLC4A2 SLC4A3 SLC5A5 SLC6A16 SLC6A6 SLC7A8 SLC8B1 SLC9A7 SLC9A8 SLC9A9 SLFN5 SLFNL1 SLIT1 SLITRK3 SLITRK5 SLX4 SLX4IP SMAD6 SMARCA4 SMARCD3 SMTN SMTNL2 SMYD4 SNAI3 SNCG SNED1 SNRPA SORCS1 SOX10 SOX13 SPATA9 SPEG SPEN SPIN3 SPSB2 SPTB SPTBN1 SPTBN4 SRCAP SRD5A1 SRRM2 SRRT SSH1 SSH2 SSH3 SSTR2 STAC2 STAG3 STARD9 STAT3 STIMATE STK10 STK11IP STK16 STK36 STOML1 STON1-GTF2A1L STOX2 STRIP1 STX17 STX1A SUFU SUGP2 SULF2 SUPT5H SUPT6H SVIL SYN1 SYNGAP1 SYPL2 SYT7 SYTL1 TACC3 TADA2B TAMM41 TAOK2 TATDN2 TBC1D16 TBC1D17 TBC1D2 TBC1D24 TBC1D5 TBCD TBX6 TCF20 TCF25 TCHP TCTA TECPR2 TEF TEPSIN TERT TESC TET3 TFCP2L1 TFEB TGM1 THAP8 THRA THUMPD2 TIAM1 TIMM23B TLCD3B TLDC2 TLN1 TMC6 TMEM130 TMEM131 TMEM145 TMEM150C TMEM151B TMEM266 TMEM37 TMEM63A TMIE TNK2 TNRC18 TNRC6B TNRC6C TNS2 TNS3 TNXB TOGARAM1 TOM1L2 TOMM20L TONSL TOP6BL TP53BP1 TPCN1 TPCN2 TRAF3IP2 TRAPPC12 TRIM17 TRIM26 TRIM3 TRIM32 TRIM35 TRIM44 TRIM45 TRIM46 TRIM56 TRIM62 TRIM68 TRIM73 TRIO TRIP12 TRMT44 TRMT61A TRO TRPV4 TRRAP TSC1 TSPAN11 TTC7A TTLL4 TUBA1C TUBB1 TUBGCP4 TUBGCP6 TUSC1 TUT7 TYK2 TYW5 UAP1L1 UBAP2L UBE3B UBLCP1 UBR4 UBR5 UCKL1 UFD1 UGGT1 UIMC1 UNC5CL UNK USF3 USH1G USP3 USP35 USP36 USP39 USP4 USP49 USP54 UTP20 UTS2R VAMP1 VARS1 VARS2 VILL VIPR1 VPREB3 VPS13B VPS13D VPS26B VWCE VWDE WDR19 WDR31 WHRN WIPF3 WNT2B WWP2 XAB2 YLPM1 YPEL3 ZBTB40 ZBTB48 ZBTB49 ZC2HC1C ZC3H18 ZDHHC11B ZDHHC23 ZFAND2A ZFAND2B ZFAT ZFHX2 ZFP2 ZFP41 ZFYVE26 ZKSCAN1 ZKSCAN3 ZKSCAN8 ZMAT1 ZMIZ2 ZMYND10 ZNF101 ZNF121 ZNF142 ZNF169 ZNF213 ZNF214 ZNF233 ZNF34 ZNF385A ZNF397 ZNF414 ZNF417 ZNF425 ZNF445 ZNF460 ZNF467 ZNF473 ZNF480 ZNF514 ZNF516 ZNF517 ZNF526 ZNF579 ZNF585A ZNF589 ZNF597 ZNF621 ZNF653 ZNF668 ZNF707 ZNF750 ZNF76 ZNF777 ZNF778 ZNF785 ZNF789 ZNF79 ZNFX1 ZNG1A ZNG1E ZP3 ZRSR2 ZSCAN20 ZSCAN23 ZSCAN31 ZSWIM4 ZSWIM8

Column: 12864_2016_3253_MOESM5_ESM.xls-supp_file3_DE_miRNA_targetgene-Unnamed_10
Genes (1186): A4GALT AACS AARS2 ABCA2 ABCA7 ABCB6 ABCB8 ABCC6 ABCC8 ABCD4 ABCG4 ABLIM1 ACACA ACACB ACAD8 ACAP3 ACE ACER2 ACTN2 ACYP2 ADAMTS13 ADAMTS7 ADARB1 ADCK5 ADGRA2 ADGRV1 ADSS1 AEN AFF1 AFF3 AFG1L AFG2A AGO1 AGO2 AGO3 AGRN AHDC1 AHNAK AHNAK2 AIFM2 AKT2 ALG10 ALMS1 ALS2CL ALX3 AMBRA1 AMH AMIGO1 AMIGO3 ANK1 ANKLE1 ANKMY1 ANKRD1 ANKRD16 ANKRD24 ANKS3 ANTKMT AOC2 APBB3 APPL1 AQP3 AQR ARAP1 ARC ARHGAP23 ARHGAP26 ARHGAP27 ARHGAP30 ARHGAP33 ARHGAP45 ARHGEF11 ARHGEF17 ARHGEF25 ARHGEF3 ARHGEF9 ARID1A ARID1B ARID3A ARID3B ARL17A ARMC6 ARMH3 ARVCF ASB16 ASCC2 ASH1L ASIC3 ASIC4 ASL ATAD3B ATF7 ATF7IP ATG2A ATN1 ATOSA ATOSB ATP11A ATP2A1 ATP2A3 ATP6V0D2 ATP6V1A ATP8B2 ATP9B ATRN ATXN7L1 BAIAP2L2 BANP BATF2 BBIP1 BBOF1 BCAM BCHE BCL6 BCL9 BCL9L BCORL1 BCR BICRA BIRC6 BLTP1 BLTP2 BOC BORCS5 BORCS6 BRD3 BRD4 BRSK2 BTG2 BTN2A2 BTN3A1 BZW1 C11orf65 C11orf96 C15orf62 C16orf86 C17orf107 C19orf44 C1QTNF12 C1S C2CD3 C3orf18 C6orf89 CA11 CA2 CACNA2D2 CACNB3 CAD CALCB CAMK2B CAMK2G CAMKV CAMSAP3 CAPN10 CARD10 CARD14 CARD19 CARMIL2 CARMIL3 CARS1 CASKIN2 CASP10 CBX7 CC2D1A CCDC121 CCDC134 CCDC180 CCDC57 CCDC69 CCDC74B CCDC8 CCDC80 CCDC88C CCDC93 CCHCR1 CCNJL CCNT1 CD37 CD8A CDA CDAN1 CDC42BPG CDHR5 CDK5RAP2 CECR2 CEL CELSR2 CELSR3 CEP104 CEP164 CEP170B CEP250 CEP72 CFAP210 CFB CGN CHAD CHD2 CHD3 CHD6 CHKB CHRD CHRNA4 CHTF18 CIC CIT CLCF1 CLCN2 CLCN6 CLDN22 CLDN4 CLIP2 CLK2 CLMP CLOCK CLPB CLSTN3 CNNM4 CNOT12 CNOT3 CNTF CNTNAP1 CNTNAP2 CNTNAP3 CNTROB COBL COG4 COL11A2 COL13A1 COL18A1 COL25A1 COL27A1 COL5A1 COL5A2 COL7A1 COX6B1 COXFA4L2 CRACD CRACR2B CRIP2 CSF1 CSNK1D CSNK1G1 CTSK CTU2 CUL9 CXXC4 CYB5R5 CYP1A1 CYP39A1 CYP4V2 D2HGDH DACT3 DBF4B DCST2 DCUN1D3 DDB2 DDR1 DDR2 DDTL DECR2 DEK DENND1C DENND2B DEPDC5 DGKZ DGLUCY DHDH DHX37 DHX8 DIP2A DIP2C DIS3L2 DISP2 DLG4 DNAAF19 DNAAF9 DNAH1 DNAI3 DNAI4 DNAJB2 DNAJC13 DNM2 DNMT3A DOCK4 DOP1B DPF1 DPP7 DPY30 DUSP18 DUSP5 DYNC2I1 EDA2R EDRF1 EEPD1 EFNA1 EFNA4 EHD2 EHMT1 EHMT2 EIF4G1 ELOVL7 EMC9 EML3 ENO3 ENTPD5 EPG5 EPHA2 EPHA4 EPHB3 EPS8L1 EPS8L2 ERBB3 ERCC6 ERF ERN1 ESS2 ETV4 ETV5 ETV6 EVC EVI5L EXOSC10 EYA3 EZH2 FADS3 FAM110A FAM185A FAM186B FAM53C FAM86B1 FAM86B2 FARP2 FAT1 FAXDC2 FBN2 FBXL18 FBXL2 FBXO24 FBXO36 FBXO4 FBXO6 FBXW8 FCSK FDXR FGFR3 FGGY FHIP1B FHIP2B FIGN FIRRM FKBP15 FLCN FLNB FMNL1 FNDC8 FOS FOXE1 FOXL1 FRAT1 FYCO1 FZD1 GABRD GADD45B GAK GAMT GARNL3 GAS7 GATA2 GBF1 GDPD5 GFER GFUS GGT1 GIGYF1 GIGYF2 GIPR GJB2 GJC2 GLIS1 GLS2 GLYCTK GMPPB GNAO1 GNG13 GNG3 GOLGA2 GOLGA3 GOLGA6L4 GON4L GOSR2 GP1BA GPATCH1 GPATCH8 GPLD1 GPN2 GPR108 GPR135 GPR27 GPR62 GPR63 GRAMD1B GRIK5 GRK3 GSC GSDMB GSE1 GTF2A2 GXYLT2 H2AC11 H2AC18 H2AC19 H2BC11 H3C14 H4C15 H4C5 HAP1 HDAC10 HDAC4 HDAC5 HDAC6 HDAC7 HECTD4 HELB HELQ HEMK1 HERC2 HHEX HID1 HIP1R HIVEP3 HLA-DMB HMG20B HOOK2 HOXA6 HOXB3 HOXD3 HOXD4 HPS4 HROB HS1BP3 HSF4 HSPA8 HSPB8 HSPG2 HTR6 HUWE1 IBA57 ID1 IER2 IER5L IFFO1 IFI6 IFIT3 IFNGR2 IFT122 IFT172 IGFBP7 IL17D IL17RA IL17RB ILKAP INCENP INHBA INKA2 INO80 INPP5J INPP5K INTS11 INTS3 INTU INVS IQSEC2 IRF7 IRF9 IRS1 ITFG2 ITGA2 ITGA3 ITGA7 JADE2 JAK3 JARID2 JMJD7 JMJD7-PLA2G4B JUP KANSL1 KATNAL2 KATNIP KCNC4 KCND1 KCNH3 KCNQ2 KCNQ4 KCTD1 KDM2A KDM6B KHK KIAA0513 KIAA1328 KIAA1958 KIF13B KIF17 KIF1B KIF21B KIF24 KIF25 KIF5A KLC4 KLHDC7B KLHL17 KLHL18 KLHL25 KLK4 KMT2A KMT2C KMT2E KMT5C KNDC1 KRABD2 KRTAP5-1 KRTAP5-2 KRTAP5-4 KSR1 L3HYPDH L3MBTL1 LAMA3 LAMA4 LAMA5 LCN15 LCOR LDLR LEFTY1 LETM2 LGR5 LGR6 LHX4 LIAT1 LIF LIG1 LINGO3 LLGL2 LMNA LMOD1 LPXN LRCH1 LRP1 LRRC45 LRRC46 LRRC8E LRSAM1 LRWD1 LSMEM1 LTB LURAP1 LZTS2 MAB21L1 MACF1 MAGED4B MAGI1 MAN1B1 MAN2A2 MAP1A MAP1LC3C MAP3K14 MAP3K4 MAP3K9 MAPK8IP3 MAPKBP1 MAPT MARVELD3 MAST1 MAST2 MAST3 MAST4 MAU2 MAVS MBD6 MCAM MCM5 MCM9 MDC1 MDGA1 MDN1 MED12 MED12L MEF2B MEGF6 MESP2 MGAT5B MGST1 MICAL3 MIGA2 MINDY4 MINK1 MLXIPL MMP11 MMP23B MMP25 MMS19 MORC2 MROH6 MROH8 MSI2 MST1 MSTO1 MSX2 MTF1 MTMR3 MTOR MTX3 MUTYH MVK MXRA8 MYCBP2 MYH14 MYH3 MYO10 MYO18A MYO9B MYT1 NACAD NADSYN1 NAGK NAGS NANOS1 NAP1L1 NAPRT NAV1 NAV2 NBEAL2 NBPF10 NBPF11 NBPF14 NBPF20 NBPF3 NBPF9 NCAPD2 NCAPD3 NCAPH2 NCOA3 NCOR1 NCOR2 NEK8 NEU3 NEURL4 NF2 NFASC NFKBID NFKBIZ NFRKB NHLH1 NICN1 NISCH NKD2 NKPD1 NKTR NKX2-2 NKX2-3 NLE1 NLGN3 NME9 NMNAT3 NOL4L NOP9 NOS1AP NOS2 NOSTRIN NOTCH1 NOTUM NPHP4 NR1D1 NR6A1 NRIP2 NSD3 NSMF NTF4 NUAK2 NUDT16L1 NUDT18 NUDT8 NUMA1 NUP214 NUTM2F NYAP1 OBSCN OGDHL OGFOD2 OR2H2 ORC1 OSBP2 OSBPL5 OVOL2 OXCT2 P2RX1 P2RX2 P2RX4 P2RY1 PADI2 PAN2 PASK PAXIP1 PCDH18 PCDH7 PCDH9 PCNX2 PCNX3 PCSK4 PCSK7 PCYT2 PDE4A PDLIM4 PDLIM7 PDPR PDX1 PER1 PER2 PFKFB4 PGF PGPEP1 PHC3 PHF12 PHF21A PHF8 PHLDA3 PHLDB1 PHRF1 PIBF1 PIDD1 PIEZO1 PIGG PIK3C2B PIK3IP1 PIP4P2 PIP5K1C PKD1 PLA2G6 PLCD1 PLCG2 PLEC PLEKHA7 PLEKHA8 PLEKHF1 PLEKHG2 PLEKHG3 PLEKHG5 PLEKHM1 PLEKHM3 PLK2 PLK3 PLLP PLS3 PLXDC2 PLXNB1 PLXNB2 PLXND1 PML PNPLA3 PODXL POFUT2 POLE POLH POLM POLR1A POMZP3 POTEF POTEJ POU2F1 PPARGC1B PPFIA3 PPIP5K1 PPM1D PPP1R10 PPP1R12B PPP1R13B PPP1R18 PPP1R1A PPP1R37 PPP1R9A PPP6R1 PRDM13 PRDM15 PREX1 PRICKLE3 PRKAB1 PRKCA PRKRIP1 PRODH PRPF3 PRPF40B PRPF8 PRPH PRR11 PRR12 PRR14L PRR15L PRRC2B PRX PSPN PTCH1 PTGES PTK2B PTK6 PTPN14 PTPN21 PTPN23 PTX3 R3HDM4 RAB36 RAB3B RAB40C RABL6 RAD51D RAD52 RALGPS1 RANBP10 RAP1B RAP1GAP RAPGEF3 RASA3 RASSF1 RBCK1 RBFOX3 RBM33 RBM6 RBP5 RDH13 REEP6 REL RERE RERG RETSAT REV3L RGL1 RGL4 RGPD5 RGPD8 RGS12 RHBDF1 RHBDF2 RIC1 RIC3 RIGI RIN2 RNASEH1 RNASEL RNF123 RNF150 RNF19B RNF213 RNF32 RNF40 RPL22L1 RPL23A RPL27A RPS6KA6 RPTOR RRBP1 RSPH10B RSPH10B2 RSPH3 RUBCN RUNDC3A SAFB2 SALL4 SART1 SASH1 SAXO5 SBNO2 SCARB2 SCN4B SCUBE1 SDK1 SDK2 SEC16A SECTM1 SEMA3B SEMA3C SEMA3F SEMA7A SETD1A SF3A2 SFPQ SFT2D2 SFXN3 SGSM1 SH2B1 SH2B2 SH2D3C SH3BP5L SH3PXD2B SHISA3 SHISA4 SHROOM3 SIDT2 SIGLEC11 SIK3 SKIL SLA2 SLC12A4 SLC12A7 SLC17A7 SLC19A1 SLC25A45 SLC26A6 SLC27A1 SLC2A11 SLC35E2B SLC37A2 SLC38A6 SLC43A2 SLC45A4 SLC46A3 SLC4A2 SLC4A3 SLC5A5 SLC6A16 SLC6A6 SLC7A8 SLC8B1 SLC9A8 SLC9A9 SLFN5 SLFNL1 SLIT1 SLITRK3 SLITRK5 SLX4 SLX4IP SMAD6 SMARCA4 SMARCD3 SMTN SMTNL2 SMYD4 SNAI3 SNCG SNED1 SNRPA SORCS1 SOX10 SOX13 SPATA9 SPEG SPEN SPIB SPSB2 SPTB SPTBN1 SPTBN4 SRCAP SRCIN1 SRD5A1 SRRM2 SRRT SSH1 SSH2 SSH3 SSTR2 STAC2 STAG3 STARD9 STAT3 STIMATE STK10 STK11IP STK16 STK36 STOML1 STON1-GTF2A1L STOX2 STRIP1 STX17 STX1A SUFU SUGP2 SULF2 SUPT5H SUPT6H SVIL SYNGAP1 SYPL2 SYT7 SYTL1 SZT2 TACC3 TADA2B TAMM41 TAOK2 TATDN2 TBC1D16 TBC1D17 TBC1D2 TBC1D24 TBC1D5 TBCD TBX6 TCF20 TCF25 TCHP TCTA TECPR2 TEF TEPSIN TERT TESC TET3 TFCP2L1 TFEB TGM1 THAP8 THRA THUMPD2 TIAM1 TIMM23B TLCD3B TLDC2 TLN1 TMC6 TMEM130 TMEM131 TMEM145 TMEM150C TMEM151B TMEM266 TMEM37 TMEM63A TMIE TNK2 TNRC18 TNRC6B TNRC6C TNS2 TNS3 TNXB TOGARAM1 TOM1L2 TOMM20L TONSL TOP6BL TP53BP1 TPCN1 TPCN2 TRAF3IP2 TRAPPC12 TRIM17 TRIM26 TRIM3 TRIM32 TRIM35 TRIM44 TRIM45 TRIM46 TRIM56 TRIM62 TRIM68 TRIM73 TRIO TRIP12 TRMT61A TRPV4 TRRAP TSC1 TSPAN11 TTC7A TTLL4 TUBA1C TUBB1 TUBGCP4 TUBGCP6 TUSC1 TUT7 TYK2 TYW5 UAP1L1 UBAP2L UBE3B UBLCP1 UBR4 UBR5 UCKL1 UFD1 UGGT1 UIMC1 UNC5CL UNK USF3 USH1G USP3 USP35 USP36 USP39 USP4 USP49 USP54 UTP20 UTS2R VAMP1 VARS1 VARS2 VILL VIPR1 VPREB3 VPS13B VPS13D VPS26B VWCE VWDE WASHC1 WDR19 WDR31 WHRN WIPF3 WNT2B WWP2 XAB2 YLPM1 YPEL3 ZBTB40 ZBTB48 ZBTB49 ZC2HC1C ZC3H18 ZDHHC11B ZDHHC23 ZFAND2A ZFAND2B ZFAT ZFHX2 ZFP2 ZFP41 ZFYVE26 ZKSCAN1 ZKSCAN3 ZKSCAN8 ZMAT1 ZMIZ2 ZMYND10 ZNF101 ZNF121 ZNF142 ZNF169 ZNF213 ZNF214 ZNF233 ZNF34 ZNF385A ZNF397 ZNF414 ZNF417 ZNF425 ZNF445 ZNF460 ZNF467 ZNF473 ZNF480 ZNF514 ZNF516 ZNF517 ZNF526 ZNF579 ZNF585A ZNF589 ZNF597 ZNF621 ZNF653 ZNF668 ZNF707 ZNF750 ZNF76 ZNF777 ZNF778 ZNF785 ZNF789 ZNF79 ZNF8 ZNFX1 ZNG1A ZNG1E ZNG1F ZP3 ZRSR2 ZSCAN20 ZSCAN23 ZSCAN31 ZSWIM4 ZSWIM8

Column: 12864_2016_3253_MOESM2_ESM.xls-supp_file1_DE_gene-Differently_expressed_genes_between_CVA16-infected_and_CVA16-non-infected
Genes (1720): A4GALT AACS AARS2 ABAT ABCA2 ABCA7 ABCB6 ABCB8 ABCC6 ABCC8 ABCD4 ABCF3 ABCG4 ABLIM1 ABTB2 ACACB ACAD8 ACAP3 ACE ACER2 ACIN1 ACKR4 ACP4 ACTA1 ACTN2 ACVR2B ACYP2 ADAMTS13 ADAMTS15 ADAMTS7 ADARB1 ADAT1 ADAT3 ADCK5 ADCY9 ADGRA2 ADGRB3 ADGRV1 ADSS1 AEN AFF1 AFF3 AFG1L AFG2A AFG2B AGAP4 AGAP5 AGAP9 AGO1 AGO2 AGO3 AGRN AHDC1 AHNAK AHNAK2 AIFM2 AJM1 AKAP13 AKAP3 AKT2 ALG10 ALMS1 ALS2CL ALX3 AMBRA1 AMER1 AMH AMIGO1 AMIGO3 ANAPC2 ANK1 ANKFY1 ANKLE1 ANKMY1 ANKRD1 ANKRD13D ANKRD16 ANKRD24 ANKRD36C ANKRD61 ANKS3 ANTKMT AOC2 APBB3 APC2 APLF APOC1 APOM APPL1 AQP3 AQR ARAP1 ARC ARHGAP26 ARHGAP27 ARHGAP30 ARHGAP33 ARHGAP45 ARHGEF1 ARHGEF11 ARHGEF17 ARHGEF25 ARHGEF3 ARHGEF37 ARHGEF9 ARID1A ARID1B ARID3A ARID3B ARL17A ARL17B ARMC6 ARMH3 ARMH4 ARPC3 ARVCF ASB16 ASCC2 ASH1L ASIC3 ASIC4 ASL ASPDH ASPHD1 ASPSCR1 ASXL2 ATAD3B ATF7 ATF7IP ATG2A ATN1 ATOSA ATOSB ATP11A ATP13A1 ATP2A1 ATP2A3 ATP6V0D2 ATP6V1A ATP8B2 ATP9B ATRIP ATRN ATXN7L1 BAG1 BAIAP2L2 BANP BATF2 BBIP1 BBOF1 BCAM BCHE BCL6 BCL9 BCL9L BCORL1 BCR BEX1 BEX4 BICRA BIRC6 BLOC1S1 BLTP1 BLTP2 BMP4 BOC BORCS5 BORCS6 BRD3 BRD4 BRPF1 BRSK2 BSN BTAF1 BTG2 BTN2A2 BTN3A1 BTN3A3 BZW1 C11orf65 C11orf71 C11orf96 C15orf62 C16orf86 C17orf107 C17orf67 C19orf44 C1QTNF12 C1R C1S C21orf140 C2CD2L C2CD3 C3orf18 C4A C6orf89 CA11 CA14 CA2 CABIN1 CACNA1H CACNA2D2 CACNB3 CAD CALCB CALML6 CAMK2B CAMK2G CAMKV CAMSAP3 CAPN10 CARD10 CARD14 CARD19 CARMIL2 CARMIL3 CARS1 CASKIN2 CASP10 CBL CBX7 CC2D1A CCDC121 CCDC134 CCDC157 CCDC160 CCDC180 CCDC183 CCDC40 CCDC57 CCDC69 CCDC74B CCDC8 CCDC80 CCDC88B CCDC88C CCDC93 CCHCR1 CCNJL CCNT1 CCT6B CD37 CD8A CDA CDAN1 CDC42BPB CDC42BPG CDC45 CDH3 CDHR5 CDK5RAP2 CECR2 CEL CELSR2 CELSR3 CENPS CENPS-CORT CEP104 CEP131 CEP164 CEP170B CEP250 CEP72 CFAP119 CFAP126 CFAP210 CFAP53 CFAP70 CFB CGB7 CGN CGNL1 CHAD CHCHD10 CHD2 CHD3 CHD6 CHD8 CHKB CHRD CHRM4 CHRNA4 CHTF18 CIC CIDEB CIT CLASP1 CLASRP CLCF1 CLCN2 CLCN5 CLCN6 CLDN22 CLDN4 CLDND2 CLIP2 CLK2 CLMP CLN8 CLOCK CLPB CLSTN3 CLVS1 CNNM4 CNOT12 CNOT3 CNTD1 CNTF CNTN1 CNTNAP1 CNTNAP2 CNTNAP3 CNTROB COBL COG1 COG4 COL11A2 COL13A1 COL18A1 COL1A1 COL25A1 COL27A1 COL5A1 COL5A2 COL7A1 COX6B1 COX7A1 COXFA4L2 CPLANE2 CPNE7 CPSF1 CPT1B CRACD CRACR2B CRIP2 CROCC CRTC3 CSF1 CSNK1D CSNK1G1 CTSK CTU2 CUL7 CUL9 CXXC1 CXXC4 CXorf38 CYB5R5 CYP1A1 CYP1B1 CYP39A1 CYP4V2 D2HGDH DAAM2 DACT3 DAGLA DAPK3 DBF4B DBP DCST2 DCUN1D3 DDB2 DDI2 DDR1 DDR2 DDTL DDX51 DECR2 DEK DENND1C DENND2B DENND6B DEPDC5 DGKZ DGLUCY DHDH DHX37 DHX38 DHX8 DIP2A DIP2B DIP2C DIS3L2 DISP2 DLG4 DNAAF19 DNAAF9 DNAH1 DNAI3 DNAI4 DNAJB2 DNAJC13 DNAJC25-GNG10 DNAJC3 DNM2 DNMT3A DOCK4 DOCK6 DOP1B DPF1 DPP7 DPY30 DRC2 DRC3 DTX2 DUSP18 DUSP5 DYNC1H1 DYNC2I1 E2F7 EAF2 EBLN2 ECM1 EDA2R EDIL3 EDRF1 EEF2K EEIG1 EEPD1 EFNA1 EFNA4 EFNA4-EFNA3 EHD2 EHMT1 EHMT2 EIF1AX EIF3C EIF4G1 ELFN2 ELL ELOVL7 EMC9 EML3 EMP3 ENO3 ENTPD5 EP300 EPG5 EPHA2 EPHA4 EPHB3 EPS8L1 EPS8L2 ERBB3 ERCC6 ERF ERN1 ERV3-1 ESS2 ETV4 ETV5 ETV6 EVC EVI5L EXOSC10 EYA3 EZH2 FADS3 FAM110A FAM13B FAM184B FAM185A FAM186B FAM187A FAM50B FAM53C FAM86B1 FAM86B2 FAM90A1 FANCD2OS FARP2 FAT1 FAT3 FAXDC2 FBF1 FBN1 FBN2 FBXL18 FBXL2 FBXO24 FBXO36 FBXO4 FBXO41 FBXO6 FBXW8 FBXW9 FCSK FDXR FGFR3 FGGY FHIP1B FHIP2B FHOD1 FICD FIGN FILIP1L FIMP1 FIRRM FITM2 FKBP11 FKBP15 FLCN FLNB FMNL1 FMNL3 FNDC1 FNDC8 FOS FOXE1 FOXL1 FRAT1 FRMPD3 FUT4 FYCO1 FZD1 GAB2 GABRD GADD45B GAK GAL3ST2 GAMT GARNL3 GAS2L3 GAS7 GATA2 GBF1 GBX1 GCN1 GCNT1 GDF11 GDF7 GDPD3 GDPD5 GDPGP1 GFER GFUS GGN GGT1 GIGYF1 GIGYF2 GIPR GJB2 GJC2 GJD3 GLI1 GLIS1 GLS2 GLTPD2 GLYCTK GMIP GMPPB GMPR GNAO1 GNG10 GNG11 GNG13 GNG3 GNG5B GNL3L GOLGA2 GOLGA3 GOLGA6L4 GOLGA7B GOLGA8K GOLGA8O GOLGA8R GON4L GOSR2 GP1BA GPATCH1 GPATCH8 GPC6 GPLD1 GPN2 GPR108 GPR135 GPR162 GPR19 GPR27 GPR62 GPR63 GPRIN3 GRAMD1B GREB1L GRIK5 GRIN2C GRK3 GSC GSDMB GSE1 GTF2A2 GTF2H4 GVQW3 GXYLT2 H1-2 H1-4 H2AC11 H2BC11 H2BC13 H2BC26 H2BC4 H3C12 H3C14 H4C3 H4C8 HAP1 HDAC10 HDAC4 HDAC5 HDAC6 HDAC7 HECTD4 HELB HELQ HELZ HELZ2 HEMK1 HERC1 HERC2 HEXIM2 HEYL HHEX HID1 HIP1 HIP1R HIVEP3 HLA-DMB HMG20B HNF4G HOMER3 HOOK2 HOXA6 HOXB13 HOXB3 HOXD11 HOXD3 HOXD4 HPCAL4 HPRT1 HPS4 HPX HROB HS1BP3 HSD17B7 HSF2BP HSF4 HSPA12A HSPA8 HSPB8 HSPG2 HTR6 HTT HUWE1 HYCC2 IBA57 ICAM5 ID1 ID3 IER2 IER5L IFFO1 IFI6 IFIT1 IFIT3 IFNGR2 IFT122 IFT172 IFT27 IFT70A IGDCC4 IGF2R IGFBP5 IGFBP7 IL17D IL17RA IL17RB IL4I1 ILKAP INAVA INCENP INHBA INKA1 INKA2 INO80 INPP5J INPP5K INTS11 INTS3 INTU INVS IPO13 IQCE IQSEC2 IRAK1BP1 IRF7 IRF9 IRS1 IRS4 IRX6 ITFG2 ITGA2 ITGA2B ITGA3 ITGA7 ITPR1 JADE2 JAK3 JARID2 JCAD JMJD7 JMJD7-PLA2G4B JUP KANK3 KANSL1 KATNAL2 KATNIP KAZN KCNA7 KCNC4 KCND1 KCNH3 KCNJ12 KCNJ13 KCNN1 KCNN4 KCNQ2 KCNQ4 KCTD1 KCTD19 KCTD21 KDM2A KDM6A KDM6B KHDRBS3 KHK KIAA0513 KIAA1328 KIAA1958 KIF13B KIF17 KIF18B KIF1B KIF21B KIF24 KIF25 KIF5A KLC4 KLHDC10 KLHDC7B KLHL17 KLHL18 KLHL25 KLK4 KMT2A KMT2C KMT2D KMT2E KMT5C KNDC1 KRABD2 KRT222 KRTAP5-1 KRTAP5-2 KRTAP5-4 KSR1 L3HYPDH L3MBTL1 LACC1 LAMA3 LAMA4 LAMA5 LCN15 LDLR LEFTY1 LETM2 LGR5 LGR6 LHX4 LIAT1 LIF LIG1 LIN7A LINGO3 LLGL2 LMNA LMOD1 LOC124900286 LOXL1 LPXN LRCH1 LRCH4 LRP1 LRP4 LRRC20 LRRC37A LRRC37A2 LRRC37A3 LRRC37B LRRC39 LRRC45 LRRC46 LRRC8E LRRD1 LRSAM1 LRWD1 LSMEM1 LTB LTB4R2 LTBP2 LTK LURAP1 LZTS2 MAB21L1 MACF1 MADCAM1 MAGED4 MAGED4B MAGI1 MAML2 MAN1B1 MAN2A2 MAN2B2 MAP1A MAP1LC3C MAP2K6 MAP3K1 MAP3K14 MAP3K4 MAP3K9 MAP4K4 MAPK8IP3 MAPKBP1 MAPT MARVELD3 MASP2 MAST1 MAST2 MAST3 MAST4 MAU2 MAVS MBD6 MCAM MCEE MCM3AP MCM5 MCM9 MDC1 MDGA1 MDN1 MECP2 MED12 MED12L MEGF6 MESP2 METTL22 MEX3A MGAT5B MGST1 MICAL1 MICAL3 MIGA2 MINDY4 MINK1 MLXIP MLXIPL MMP11 MMP23B MMP25 MMS19 MOK MORC2 MROH1 MROH6 MROH8 MSI2 MSMP MST1 MSTO1 MSX2 MT1F MTA2 MTF1 MTMR3 MTOR MTSS2 MTX3 MUC1 MUTYH MVK MXRA8 MYCBP2 MYH14 MYH3 MYO10 MYO18A MYO9B MYT1 N4BP3 NACAD NADSYN1 NAGK NAGS NAIF1 NANOS1 NANOS3 NAP1L1 NAPRT NAPSA NAV1 NAV2 NBEAL2 NBPF20 NBPF3 NCAPD2 NCAPD3 NCAPH2 NCOA3 NCOR1 NCOR2 NCR3LG1 NEK8 NELFCD NEU3 NEURL1 NEURL1B NEURL4 NF2 NFASC NFKBID NFKBIZ NFRKB NHLH1 NICN1 NISCH NKD1 NKD2 NKPD1 NKTR NKX2-2 NKX2-3 NKX6-2 NLE1 NLGN3 NME9 NMNAT3 NOC4L NODAL NOG NOL4L NOP9 NOS1AP NOS2 NOSTRIN NOTCH1 NOTCH2 NOTUM NPHP4 NPIPA7 NPIPA8 NPIPB2 NR1D1 NR6A1 NRDC NRIP2 NSD3 NSMF NTF4 NUAK1 NUAK2 NUDT16L1 NUDT4 NUDT8 NUMA1 NUP214 NUS1 NUTM2F NYAP1 OBSCN OGDHL OGFOD2 OGT OMG OR13J1 OR2H2 ORC1 OSBP2 OSBPL5 OSGEP OSGIN1 OSTN OTUB2 OVGP1 OVOL2 OXCT2 P2RX1 P2RX2 P2RX4 P2RY1 PADI2 PAN2 PARD6A PASK PAXIP1 PBX4 PCDH18 PCDH7 PCDH9 PCGF1 PCNX2 PCNX3 PCSK4 PCSK7 PCYT2 PDE4A PDE9A PDIA2 PDLIM4 PDLIM7 PDP2 PDPR PDX1 PER1 PER2 PFKFB4 PGAM2 PGBD4 PGF PGPEP1 PHC3 PHF12 PHF21A PHF8 PHIP PHLDA3 PHLDB1 PHLDB3 PHRF1 PI4KA PIBF1 PIDD1 PIEZO1 PIGG PIK3C2B PIK3IP1 PILRB PIP4P2 PIP5K1C PITPNM2 PKD1 PKD2L2 PLA2G4B PLA2G6 PLAAT1 PLCD1 PLCG2 PLCXD1 PLEC PLEKHA7 PLEKHA8 PLEKHF1 PLEKHG1 PLEKHG2 PLEKHG3 PLEKHG5 PLEKHH3 PLEKHM1 PLEKHM3 PLIN4 PLK2 PLK3 PLLP PLPPR2 PLS3 PLXDC2 PLXNA2 PLXNA3 PLXNB1 PLXNB2 PLXND1 PML PNKP PNMA6A PNPLA3 PODXL POFUT2 POLE POLG2 POLH POLM POLR1A POLR3C POMK POMZP3 POTEF POTEJ POU2F1 PPARGC1B PPFIA3 PPFIA4 PPIP5K1 PPM1D PPP1R10 PPP1R12B PPP1R13B PPP1R16B PPP1R18 PPP1R1A PPP1R37 PPP1R9A PPP2R3B PPP6R1 PPRC1 PRDM13 PRDM15 PREX1 PRG4 PRICKLE3 PRKAB1 PRKCA PRKD2 PRKRIP1 PRMT7 PROB1 PRODH PRPF3 PRPF40B PRPF8 PRPH PRR11 PRR12 PRR13 PRR14L PRR15L PRR22 PRR36 PRRC2A PRRX1 PRSS54 PRX PRXL2C PSIP1 PSMD3 PSPN PSRC1 PTCH1 PTGES PTK2B PTK6 PTPN14 PTPN21 PTPN23 PTPRCAP PTX3 PVRIG PYROXD2 R3HDM4 RAB36 RAB39A RAB3B RAB40C RABGGTA RABL6 RAD51D RAD52 RAD54L2 RALGPS1 RAMP2 RANBP10 RAP1B RAP1GAP RAPGEF3 RASA3 RASSF1 RASSF4 RASSF9 RBCK1 RBFOX3 RBM10 RBM15 RBM33 RBM6 RBP5 RDH13 REC8 REEP6 REL RENBP RERE RERG RETSAT REV3L RFPL2 RGL1 RGL4 RGP1 RGPD5 RGPD8 RGS12 RHBDF1 RHBDF2 RIBC2 RIC1 RIC3 RICTOR RIGI RIN2 RIPOR1 RNASEH1 RNASEL RND1 RNF123 RNF150 RNF19B RNF213 RNF24 RNF31 RNF32 RNF40 RPL22L1 RPL23A RPL27A RPL38 RPL41 RPS6KA6 RPTOR RRAGB RRBP1 RSPH10B RSPH10B2 RSPH3 RTTN RUBCN RUNDC3A S100A10 S100P S1PR3 SAFB2 SALL4 SAP25 SAP30L SAPCD2 SART1 SASH1 SAXO5 SBNO2 SBSN SCARB2 SCN3B SCN4B SCN8A SCUBE1 SDCBP SDK1 SDK2 SEC16A SECTM1 SEMA3B SEMA3C SEMA3F SEMA4A SEMA7A SETD1A SETD1B SF3A2 SFN SFPQ SFT2D2 SFXN3 SGPP2 SGSM1 SH2B1 SH2B2 SH2D3C SH3BP5L SH3PXD2B SH3RF3 SHANK1 SHB SHISA3 SHISA4 SHLD3 SHROOM3 SIDT2 SIGLEC11 SIK3 SIPA1L1 SIPA1L3 SIRT4 SKIL SKOR1 SLA2 SLC10A5 SLC12A4 SLC12A7 SLC13A4 SLC16A8 SLC17A7 SLC18A2 SLC19A1 SLC25A45 SLC26A6 SLC27A1 SLC27A5 SLC2A11 SLC31A2 SLC33A2 SLC37A2 SLC38A6 SLC43A2 SLC45A4 SLC46A3 SLC49A3 SLC4A2 SLC4A3 SLC5A5 SLC6A16 SLC6A4 SLC6A6 SLC7A6 SLC7A8 SLC8B1 SLC9A7 SLC9A8 SLC9A9 SLFN5 SLFNL1 SLIT1 SLITRK3 SLITRK5 SLX4 SLX4IP SMAD6 SMARCA4 SMARCAL1 SMARCD3 SMCR8 SMTN SMTNL2 SMURF1 SMYD4 SNAI3 SNAPC4 SNCG SNED1 SNPH SNRPA SNX29 SNX33 SNX8 SORCS1 SOX10 SOX13 SP6 SPAG5 SPATA24 SPATA9 SPC25 SPEG SPEN SPIN3 SPRN SPSB2 SPTAN1 SPTB SPTBN1 SPTBN4 SRCAP SRD5A1 SRGAP3 SRPK3 SRRM2 SRRT SSC5D SSH1 SSH2 SSH3 SSTR2 STAC2 STAC3 STAG3 STARD9 STAT3 STIMATE STK10 STK11IP STK16 STK36 STOML1 STON1-GTF2A1L STOX2 STRIP1 STX17 STX1A STX1B STXBP2 SUFU SUGP2 SULF2 SUPT5H SUPT6H SURF2 SUSD6 SVIL SYN1 SYNE3 SYNGAP1 SYNJ1 SYNM SYNPO SYPL2 SYT2 SYT7 SYTL1 SZT2 TACC2 TACC3 TADA2B TAF1L TAMM41 TANC1 TANC2 TAOK1 TAOK2 TAPBPL TAS2R31 TAS2R4 TATDN2 TBC1D16 TBC1D17 TBC1D2 TBC1D24 TBC1D5 TBC1D8 TBCD TBX20 TBX4 TBX6 TCAP TCF20 TCF25 TCHP TCTA TCTN2 TEAD4 TECPR2 TEF TENM1 TEP1 TEPSIN TERT TESC TET3 TFCP2L1 TFEB TGM1 THAP8 THRA THUMPD2 TIAM1 TICAM2 TIMM23B TIPE1 TLCD2 TLCD3B TLDC2 TLN1 TLN2 TMC6 TMED8 TMEM130 TMEM131 TMEM145 TMEM14A TMEM150C TMEM151B TMEM229B TMEM266 TMEM31 TMEM37 TMEM63A TMIE TNK2 TNNC1 TNRC18 TNRC6B TNRC6C TNS2 TNS3 TNXB TOGARAM1 TOM1L2 TOMM20L TONSL TOP6BL TOR4A TP53BP1 TP53TG5 TPCN1 TPCN2 TPPP TRAF1 TRAF3IP2 TRAM1L1 TRAPPC12 TRAPPC6A TRERF1 TRIM17 TRIM26 TRIM3 TRIM32 TRIM35 TRIM44 TRIM45 TRIM46 TRIM52 TRIM56 TRIM62 TRIM66 TRIM68 TRIM73 TRIO TRIP12 TRMT44 TRMT61A TRO TRPV4 TRRAP TSC1 TSC2 TSLIG3B TSLIG3C TSNAXIP1 TSPAN10 TSPAN11 TSPO2 TSPYL4 TSSK2 TSSK4 TTBK2 TTC7A TTLL4 TTLL5 TUBA1C TUBA3D TUBA8 TUBB1 TUBGCP4 TUBGCP6 TULP2 TUSC1 TUT7 TYK2 TYW5 UAP1L1 UBAP2L UBE3B UBLCP1 UBR4 UBR5 UCKL1 UFD1 UGGT1 UIMC1 UNC13A UNC5CL UNK USF3 USH1G USP24 USP3 USP35 USP36 USP39 USP4 USP49 USP54 UTP20 UTS2R VAMP1 VARS1 VARS2 VAV1 VILL VIPR1 VPREB3 VPS13B VPS13D VPS16 VPS26B VPS33B VWCE VWDE WASHC2A WASHC2C WDFY2 WDR19 WDR31 WDR90 WDR91 WHRN WIPF3 WNT2B WNT8B WRAP53 WSCD1 WWP2 XAB2 XRCC1 XRCC2 YJU2B YLPM1 YPEL3 ZBED8 ZBTB25 ZBTB37 ZBTB39 ZBTB4 ZBTB40 ZBTB41 ZBTB48 ZBTB49 ZC2HC1C ZC3H18 ZCWPW1 ZDHHC11B ZDHHC20 ZDHHC23 ZFAND2A ZFAND2B ZFAT ZFHX2 ZFP2 ZFP41 ZFYVE26 ZHX3 ZKSCAN1 ZKSCAN3 ZKSCAN8 ZMAT1 ZMIZ2 ZMYND10 ZNF100 ZNF101 ZNF121 ZNF142 ZNF16 ZNF169 ZNF205 ZNF213 ZNF214 ZNF219 ZNF233 ZNF235 ZNF236 ZNF296 ZNF335 ZNF34 ZNF385A ZNF397 ZNF408 ZNF414 ZNF416 ZNF417 ZNF423 ZNF425 ZNF438 ZNF445 ZNF460 ZNF467 ZNF473 ZNF480 ZNF492 ZNF510 ZNF514 ZNF516 ZNF517 ZNF526 ZNF565 ZNF570 ZNF579 ZNF585A ZNF589 ZNF592 ZNF597 ZNF605 ZNF609 ZNF618 ZNF621 ZNF628 ZNF641 ZNF653 ZNF654 ZNF668 ZNF70 ZNF707 ZNF736 ZNF749 ZNF750 ZNF76 ZNF777 ZNF778 ZNF785 ZNF789 ZNF79 ZNF846 ZNF852 ZNF862 ZNFX1 ZNG1A ZNG1E ZP3 ZRSR2 ZSCAN20 ZSCAN23 ZSCAN31 ZSWIM4 ZSWIM8 ZSWIM9 ZZEF1
